Paper: PMC8384175 (part 3 of 12)
Source: Rummagene, which extracts columns of genes from supplementary tables. Genes are given as human symbols even where the study used another organism, and not in the table's order.

Column: pcbi.1009224.s006.xlsx-COAD-Unnamed_7
Caption: Selected samples and features.(XLSX)  Click here for additional data file
Genes (1921): A2M A2ML1 ABCA12 ABCA3 ABCA8 ABCB10 ABCB5 ABCC2 ABCC8 ABCC9 ABCD1 ABCG4 ACAP3 ACD ACE2 ACKR1 ACOT11 ACOT12 ACP3 ACP5 ACSBG2 ACSL4 ACSM2A ACSM3 ACSM5 ACTRT1 ACTRT2 ADA2 ADAM12 ADAM23 ADAM33 ADAM7 ADAMTS1 ADAMTS14 ADAMTS20 ADAMTS3 ADAMTSL1 ADAP1 ADCY10 ADGRF3 ADGRF4 ADGRG2 ADGRL2 ADH6 ADNP2 ADTRP AFAP1 AFAP1L1 AFDN AGBL1 AGBL4 AHSP AIM2 AIPL1 AJM1 AKAIN1 AKAP12 AKAP13 AKR1C4 AKR1E2 AKT3 ALAS2 ALKAL1 ALKBH3 ALOX15 ALX1 AMBN AMBP AMH AMIGO3 AMMECR1 AMOTL1 AMPD1 AMT AMTN ANKFY1 ANKLE1 ANKRD13B ANKRD18B ANKRD33B ANKRD53 ANKRD60 ANKS6 ANO2 ANO3 ANO5 ANOS1 AOC2 APBB2 APC2 APCS APLNR APOBEC3H APOL3 AQP12B ARAP3 ARHGAP20 ARHGAP22 ARHGAP44 ARHGAP45 ARHGDIB ARHGEF39 ARHGEF40 ARHGEF6 ARL9 ARMC10 ARMC3 ARRDC5 ARSD ARSH ARSI ARX ASAH2B ASAP1 ASB10 ASB15 ASB17 ASCL1 ASCL3 ASIC5 ASPNAT ATAD3C ATF6B ATF7 ATG3 ATG4D ATL2 ATP11C ATP13A5 ATP1B2 ATP5MC3 ATP6V0A4 ATP6V1B1 ATP6V1H ATP9A ATXN3 AURKAIP1 AUTS2 AVIL AWAT2 AZGP1 B3GALNT1 B3GAT2 B4GALNT1 B4GALT7 BACH2 BAHCC1 BARHL1 BAZ1B BBOX1 BCAP31 BCKDK BCL2L15 BCL6B BCOR BEX2 BEX3 BEX5 BFSP2 BHLHE22 BIRC6 BIRC7 BLID BLNK BMP10 BMX BNIP1 BOC BPI BPIFA1 BPIFB1 BPIFB3 BRAT1 BRD10 BRD3 BRINP3 BST1 BST2 BTBD18 BTN1A1 BTNL2 C16orf96 C19orf81 C1QA C1QL1 C1QTNF1 C1QTNF12 C1QTNF4 C1orf116 C1orf210 C2CD4C C2CD4D C3 C4B C4BPA C7orf57 C8orf48 C8orf74 C9orf152 C9orf153 CA14 CABLES1 CABP1 CABP5 CACNA1D CACNG8 CAD CADM2 CALB1 CALCB CALCRL CAPN2 CAPS CAPZA3 CASP14 CASQ1 CASS4 CAV2 CAV3 CCDC116 CCDC120 CCDC141 CCDC160 CCDC180 CCDC184 CCDC185 CCDC27 CCDC54 CCDC70 CCIN CCL11 CCL13 CCL15 CCL2 CCL23 CCL24 CCL28 CCL7 CCNB3 CCP110 CCR6 CCR7 CD151 CD1B CD1D CD200R1 CD300E CD36 CD38 CD48 CD5L CD69 CD70 CD80 CDA CDC37L1 CDC50B CDCP2 CDH10 CDH11 CDH19 CDH22 CDH26 CDH7 CDH9 CDHR3 CDHR5 CDIP1 CDK15 CDK9 CEACAM16 CEL CELA1 CELF4 CEP15 CEP170B CEP295NL CER1 CERKL CERS1 CES3 CFAP107 CFAP144 CFAP47 CFAP74 CFAP90 CFAP91 CGA CGB8 CHAC2 CHD4 CHM CHMP2A CHMP2B CHMP4C CHRM1 CHRNA3 CHRNB3 CHRNB4 CHRND CHRNE CHST1 CHST11 CHST12 CHST15 CHST4 CHST5 CHST7 CHST9 CIART CIB4 CIBAR2 CIMAP1A CIMAP1C CKMT2 CLDN16 CLDN17 CLDN2 CLDN4 CLDN8 CLEC10A CLEC12B CLEC1B CLEC2D CLEC4E CLEC4F CLEC7A CLIP3 CLK2 CLPP CLRN3 CLSTN2 CLTA CMKLR1 CMTM3 CMTM5 CNBD1 CNGB1 CNGB3 CNKSR3 CNPY1 CNR2 CNTN5 CNTNAP4 COG3 COL20A1 COL22A1 COL27A1 COL2A1 COL3A1 COL4A5 COL4A6 COL6A1 COL6A5 COL6A6 COL8A1 COL8A2 COLEC11 COLEC12 COLGALT2 COMP COMT COX4I2 CP CPA2 CPA4 CPLX2 CPNE6 CPO CPSF4L CPXCR1 CPXM1 CRABP1 CRACDL CRACR2B CRB1 CRCT1 CREB5 CRHR1 CRIP3 CRISP2 CRNN CRYBA1 CRYGA CSAG1 CSHL1 CSNK1E CST1 CST2 CST5 CST9L CSTA CTF1 CTNNA2 CTNND2 CTPS1 CTRB2 CTSF CTSG CTSS CTSW CTXN2 CXCL13 CXCR3 CXXC5 CXorf65 CYP11B1 CYP27C1 CYP2C18 CYP2D6 CYP8B1 CYSLTR2 CYSRT1 CYYR1 DAO DAPK1 DAPK2 DAPK3 DAPP1 DCANP1 DCHS1 DCUN1D3 DDAH2 DDIT3 DDIT4L DDX54 DEFB104B DEFB106A DEFB107A DEFB115 DEFB118 DEFB123 DEFB124 DEFB129 DERL1 DEUP1 DGKB DHX58 DIO2 DIPK2B DKK3 DLD DLG3 DLX3 DLX4 DLX6 DMD DMRT2 DMRTA2 DNAH8 DNAI2 DNAJC15 DNMT3L DOCK11 DPPA2 DPPA3 DRICH1 DSPP DTNA DTX3 DUSP26 DUSP9 DYNAP DYNC1I1 DYNC2I1 DZIP1 EARS2 EBF2 ECE2 ECHDC3 EDA2R EDIL3 EEPD1 EFCAB9 EGLN2 EHD3 ELAVL2 ELAVL3 ELF3 ELMOD1 ELN ELOVL4 EML1 EMP2 EN1 ENAM ENGASE ENTPD2 ENTPD3 EOMES EP300 EPB41 EPB41L3 EPHA10 EPHA2 EPHA7 EPHA8 EPHX3 EPO EPPIN ERBB4 ERFE ERICH6B ERLEC1 ERMN ESRP2 ESRRA ETS1 EVI2B EXOC3L4 EXOG EXOSC2 EXTL3 F10 F8A1 FABP3 FABP9 FAM133A FAM181A FAM181B FAM186A FAM186B FAM209A FAM20A FAM219A FAM24A FAM3A FAM3B FAM50A FAM50B FAM78A FAM81B FANK1 FAXC FBLN1 FBXL22 FBXL6 FBXL8 FBXO10 FBXO17 FCER1A FCGR2B FCGR3A FCN1 FCN2 FCRL1 FCRL3 FCRL4 FFAR1 FGA FGD1 FGD5 FGF4 FGF8 FGFBP1 FGFR1 FHL5 FIBIN FILIP1 FLG FLNA FLNC FLT3 FMN1 FMN2 FMO1 FNDC10 FNDC7 FOLR2 FOLR3 FOS FOXB1 FOXB2 FOXD4L5 FOXD4L6 FOXE3 FOXI1 FOXI3 FOXL2 FOXL2NB FOXR1 FRG2C FRK FRMD3 FRMD7 FSHB FSTL1 FSTL5 FTCD FUT2 FUT3 FYB2 FYN GAB3 GABRA1 GABRA4 GABRD GABRE GABRG1 GABRR3 GAD1 GAL3ST3 GALNT14 GALP GALR3 GAMT GARIN3 GAS2L2 GASK1B GBGT1 GC GCNT3 GDF1 GDF10 GDI1 GDPD2 GDPD3 GEMIN7 GET1 GET3 GFPT2 GFRA2 GFRA3 GH2 GIMAP2 GIT1 GJA1 GJA10 GJB6 GJC1 GJC2 GKN1 GKN2 GLI3 GLIPR1L1 GLOD5 GLP1R GLRA1 GLYATL1 GLYATL2 GLYATL3 GMDS GNAT3 GNE GNG11 GNL3 GOLGA6L6 GOLGA8A GOLGA8H GOLGA8M GP6 GP9 GPHN GPIHBP1 GPLD1 GPR119 GPR12 GPR158 GPR173 GPR62 GPRASP2 GPRASP3 GPX7 GRAMD1B GRAP2 GRIA1 GRIA2 GRID1 GRID2IP GRIK4 GRPR GRXCR1 GRXCR2 GSDMB GSK3B GSTA3 GSTA5 GSTM1 GSTM3 GSX2 GUCA1A GUCA2A GUCY1A2 GXYLT2 GYPA GYPE GYS2 GZMA GZMK H1-8 H3-5 HAND1 HAND2 HAO1 HAPLN1 HAVCR1 HBA2 HBD HBM HBP1 HBS1L HCK HCN4 HCRT HDDC2 HDGFL3 HDHD3 HDX HECW2 HELT HEMGN HEPACAM HEPACAM2 HGFAC HHIP HHLA1 HLX HMGCL HMGCLL1 HMX2 HNF1A HOATZ HOXA3 HOXA6 HOXB3 HOXB5 HOXD13 HOXD9 HPGDS HRH1 HS3ST6 HSD17B12 HSD17B13 HSPA12B HSPA1A HSPA1L HSPB8 HTR1B HTR2A HTR3C HTR4 HTRA3 HUS1 HYPK IAPP IARS2 IBSP ICAM3 IDO1 IDO2 IDUA IFI27 IFNA1 IFNA14 IFNA4 IFNA8 IGDCC3 IGDCC4 IGF1 IGF2 IGFBP1 IGFBP3 IGFBPL1 IGFL3 IGFL4 IGLON5 IGSF1 IGSF11 IGSF22 IGSF9B IL18RAP IL19 IL1B IL21 IL25 IL31RA IL36G IL6 INAVA INHBB INMT INPP5B INPP5D INPP5J INS INSYN1 IPO5 IQCF2 IQCF5 IQCJ IQCK IQGAP2 IRAG2 ISG20 ISX ITGA11 ITGA5 ITGB3 ITGBL1 ITIH2 ITIH4 ITIH6 ITPRID1 JAKMIP1 JAM2 JCHAIN JRK KASH5 KCNA7 KCNAB3 KCNB1 KCNB2 KCND1 KCND2 KCNF1 KCNG4 KCNJ1 KCNJ11 KCNJ12 KCNJ6 KCNK12 KCNK17 KCNMB1 KCNMB2 KCNQ2 KCNS1 KCNS2 KCTD8 KEL KHSRP KIAA0408 KIAA1549L KIAA1755 KIF12 KIF1A KIF4B KIF5C KIRREL3 KLB KLF1 KLF11 KLF17 KLHL13 KLHL15 KLHL3 KLHL33 KLHL35 KLHL6 KLK5 KLRK1 KNDC1 KPNA7 KRT23 KRT27 KRT28 KRT3 KRT31 KRT33A KRT38 KRT40 KRT5 KRT6B KRT73 KRT74 KRT75 KRT76 KRT80 KRTAP10-5 KRTAP12-1 KRTAP12-3 KRTAP12-4 KRTAP3-1 KRTAP5-8 KRTAP9-4 KRTAP9-8 KRTDAP LALBA LAMA4 LAMC3 LAMP5 LBX1 LCE1A LCE1B LCE1C LCE2C LCE2D LCE3C LCE3D LCE4A LCN2 LECT2 LEFTY1 LELP1 LEMD1 LEMD2 LEUTX LGALS14 LHFPL4 LHX1 LHX5 LIAS LILRA1 LILRA2 LILRB4 LIMCH1 LIN28A LINGO3 LIPH LIPN LKAAEAR1 LMNB2 LMO1 LMO2 LMTK1 LMX1B LOXL2 LPA LPAR3 LPAR4 LPIN1 LRIT1 LRIT2 LRP1B LRRC10 LRRC14B LRRC27 LRRC30 LRRC36 LRRC38 LRRC4 LRRC43 LRRC4C LRRC69 LRRC73 LRRK2 LRRN1 LRRTM4 LSP1 LTBP1 LTF LTK LUZP2 LYPD3 LYRM1 LZTR1 MAB21L1 MAEL MAFB MAFG MAFK MAG MAGEA12 MAGEB18 MAGEB3 MAGEB4 MAGEC1 MAGEC2 MAGEC3 MAGED1 MAGIX MALL MAMLD1 MAOB MAP1B MAP1LC3A MAP7D2 MAP7D3 MAPK14 MAPK4 MARCO MARK4 MARVELD2 MAS1L MASP2 MAST3 MAT1A MB MCTP1 MCTP2 MDFIC MDGA1 MED16 MEGF11 MEIS2 MEN1 MEP1B MEST METAP1D MFAP3L MGA MGAM MIA MIA2 MICAL3 MICU3 MID1 MINAR2 MKX MME MMP10 MMP12 MMP13 MMP26 MMP9 MN1 MNDA MOBP MORC4 MOXD1 MRGPRD MRGPRF MRGPRX4 MROH9 MRPL42 MRPL45 MRPS21 MS4A14 MS4A6E MS4A7 MSI1 MSMB MSN MT1HL1 MT3 MT4 MTCL1 MUC12 MUC15 MUC16 MUC21 MUSK MVP MXD3 MYC MYH1 MYL1 MYL10 MYL3 MYL9 MYLK2 MYOM2 MYORG MYOT MYT1 NAP1L2 NAP1L3 NASP NAT16 NAT2 NBEA NCAN NCAPD3 NCBP2L NCCRP1 NCF4 NCKAP5 NDP NDST4 NDUFA5 NECAB2 NECAB3 NELL2 NEUROD1 NEUROG1 NEUROG3 NEXN NFE2 NGFR NHSL1 NID1 NINL NKAIN1 NKAIN2 NKX2-3 NKX6-1 NKX6-2 NLGN1 NLGN2 NLRC3 NLRP1 NLRP10 NLRP11 NLRP13 NLRP3 NLRP4 NME5 NMUR1 NNMT NOBOX NOC2L NOD2 NOL6 NOSTRIN NOTCH1 NOTO NOX1 NPAS3 NPBWR2 NPM2 NPPC NPR3 NPTX1 NR1H4 NR2F6 NRCAM NRIP3 NRN1 NRP2 NRSN1 NSG1 NT5C1A NT5DC2 NT5DC4 NTMT2 NTNG1 NUDT11 NUDT14 NUP153 NUPR1 NWD2 NXF3 NXNL2 NXPE4 NXPH1 OBSL1 OCA2 ODAD2 ODAM ODAPH ODF4 OLAH OLFM3 OLFM4 OLFML3 OLIG1 OPN5 OR10A2 OR10G3 OR10G7 OR10H3 OR10J5 OR10K2 OR10P1 OR10T2 OR10X1 OR10Z1 OR13D1 OR13F1 OR14J1 OR1A1 OR1A2 OR1J1 OR1J2 OR2A14 OR2A2 OR2A4 OR2A7 OR2AG1 OR2AJ1 OR2B6 OR2D2 OR2G3 OR2G6 OR2J3 OR2M2 OR2M4 OR2T12 OR2T2 OR2W1 OR2W3 OR2Y1 OR3A2 OR3A3 OR4C12 OR4C15 OR4C46 OR4D1 OR4D6 OR4F5 OR4N5 OR4S1 OR51A7 OR51B5 OR51F1 OR51G1 OR51M1 OR51S1 OR51V1 OR52A1 OR52D1 OR52E2 OR52J3 OR52K2 OR56B1 OR5A1 OR5A2 OR5AN1 OR5B2 OR5D13 OR5D14 OR5H2 OR5K2 OR5M10 OR5M3 OR5P3 OR5T2 OR6B2 OR6B3 OR6K2 OR6K3 OR6M1 OR6Q1 OR7G2 OR8B12 OR8B2 OR8B3 OR8B4 OR8D4 OR8H2 OR8H3 OR8I2 OR8J1 OR8K1 OR8K5 OR8S1 OR8U3 ORC3 OSBPL6 OSTN OTOGL OVGP1 P2RX3 P2RY12 P2RY14 P2RY4 P3H2 PAAF1 PAEP PAH PAK3 PAK5 PALM2AKAP2 PAM16 PAMR1 PANX3 PAQR9 PARD6A PARP15 PASD1 PATE3 PAX2 PAX6 PAX8 PAX9 PAXX PCDH7 PCDH9 PCDHAC2 PCDHB13 PCDHB14 PCOLCE PCP4L1 PCSK2 PCYT1A PCYT1B PDCD10 PDE10A PDE4C PDE7B PDXK PDZD4 PELI3 PF4 PF4V1 PFKFB1 PGK2 PGLS PGM5 PHACTR3 PHF21B PHGR1 PHKB PHLPP2 PHYHIPL PI3 PIANP PIAS2 PIGR PIK3R4 PILRA PIP PKIA PKP1 PLA2G12B PLA2G3 PLA2G5 PLAC1 PLAC9 PLCZ1 PLEKHG4B PLEKHM1 PLEKHS1 PLG PLGRKT PLIN2 PLK5 PLP1 PLPP2 PLPP4 PLPP6 PLSCR2 PLXNC1 PM20D1 PNISR PNLIPRP3 PNMA5 PNN PNPLA1 PNPLA7 PODN POLG POLR2F POMC PON1 POTEJ POU2F2 POU3F3 POU5F1 PPDPFL PPM1E PPM1G PPP1R14A PPP1R1B PPP1R21 PPP1R37 PPP1R3A PPP1R3C PPP1R42 PPP2CA PPP4R2 PPP4R3B PPTC7 PRAC2 PRAF2 PRAMEF2 PRDM11 PRDM13 PRDM6 PRDM8 PRG3 PRG4 PRICKLE3 PRIMA1 PRKAG3 PRKCB PRKG2 PRMT8 PRND PRPF39 PRR15L PRRT3 PRSS27 PRSS58 PRTG PSAPL1 PSG8 PSMB2 PSMC4 PTCHD1 PTCHD4 PTGER3 PTGES3 PTH1R PTH2 PTK2 PTN PTP4A3 PTPN2 PTPRH PTPRM PTPRS PTPRZ1 PVALB PWWP3B PYDC1 PYDC2 PYHIN1 PZP QKI QSOX1 RAB17 RAB19 RAB21 RAB33A RAB39B RAB3D RAB40A RAB42 RAB4A RAB9B RAET1E RAMP2 RANBP17 RAPSN RARB RARS2 RASGEF1A RASIP1 RASL10B RBM38 RBM47 RBMXL2 RBPJL RCN1 REG1A REG3A REG4 REM1 REP15 RER1 RERG RETN RFPL3 RFTN1 RFTN2 RFX8 RGMA RGR RGS20 RGS21 RGS6 RGS7 RHAG RHO RHOBTB3 RIMBP3 RIMS4 RIT2 RMDN3 RMI2 RNASE1 RNASE10 RNASE11 RNASE2 RNASE3 RNASET2 RNF126 RNF166 RNF180 RNF186 RNF20 RNF207 RNF225 RNPEPL1 ROBO3 RORB ROS1 RPRD2 RPS11 RPS4Y1 RPS6KA6 RPTN RTL5 RTL8A RTL8C RTN3 RTP2 RUFY4 RUMY2 RUNX1T1 RUNX3 RUSC1 RUSC2 RWDD1 RXFP1 RXFP4 RYR1 S100A2 S100A7A S100Z SACK1B SACS SAP30 SART3 SATL1 SCG3 SCGB2A1 SCGB3A1 SCGN SCN1A SCN4A SCNN1B SCP2D1 SCT SCUBE3 SDR16C5 SDR42E2 SEC13 SEC14L1 SEL1L3 SELE SELENOI SELENOV SEMA3F SEMA4C SEMA6B SENP6 SERP2 SERPINA11 SERPINA5 SERPINA7 SERPINB10 SERPINB11 SERPINB12 SERPING1 SERPINI1 SEZ6 SFRP5 SFTPA2 SFXN5 SGCG SGCZ SGIP1 SGK2 SH2D1A SH2D4B SH3BP2 SH3BP4 SHARPIN SHC2 SHC3 SHD SHISA6 SHISAL2A SHROOM3 SIGLEC6 SIM2 SIRPA SIRPG SIX3 SKAP1 SKOR1 SLC10A2 SLC10A4 SLC10A5 SLC10A6 SLC12A1 SLC13A1 SLC14A1 SLC16A2 SLC17A1 SLC18A1 SLC20A2 SLC22A24 SLC22A31 SLC22A9 SLC23A3 SLC24A5 SLC25A10 SLC25A44 SLC26A5 SLC26A9 SLC2A7 SLC30A10 SLC30A3 SLC35G5 SLC36A2 SLC38A10 SLC38A11 SLC38A4 SLC38A9 SLC39A10 SLC41A3 SLC43A1 SLC44A5 SLC47A2 SLC5A1 SLC5A4 SLC5A8 SLC67A1 SLC6A8 SLC6A9 SLC7A11 SLC7A13 SLC9A1 SLCO1A2 SLCO1B1 SLCO4A1 SLCO4C1 SLFN11 SLIT1 SLITRK4 SMARCA1 SMCO4 SMIM19 SMOC1 SMTN SMTNL1 SMYD2 SNAP25 SNCA SNCB SNORC SNRPD1 SOHLH1 SOX14 SOX2 SOX21 SOX7 SPACA7 SPAG11A SPAG17 SPANXA1 SPANXB1 SPATA31D1 SPATA31E1 SPATC1L SPATS1 SPDYA SPG7 SPIN3 SPINK7 SPINT3 SPMAP2 SPMIP2 SPMIP3 SPMIP5 SPN SPP2 SPPL2C SPRN SPRR1B SPRR2A SPRR2B SPRR2D SPRR2G SPRR3 SPTA1 SPTBN5 SPX SRGAP1 SRGAP2C SRMS SRPK3 SRPX SRPX2 SRRM5 SRSF12 SRSF9 SSTR2 SSX1 ST13 ST6GAL2 ST8SIA1 ST8SIA2 STAB2 STAC2 STAP1 STEAP1B STK33 STOM STOML1 STON1 STX1A SUCLA2 SUDS3 SUGP2 SULT1A2 SULT1E1 SUN3 SUSD2 SV2A SV2C SVIL SYCP2 SYN2 SYNGR1 SYNM SYT1 SYT14 SYT15 SYT16 SYT2 SYT4 SYTL2 SYTL3 SZRD1 TAS2R16 TAS2R38 TAS2R9 TBC1D16 TBC1D30 TBX21 TCEAL7 TCF4 TCHH TCHHL1 TCN1 TDO2 TECRL TECTA TENM3 TENT5D TEX13B TEX29 TEX36 TEX47 TFAP2D TFEB TFF1 TFF2 TFPI TGFB1I1 TGIF2LX TGM4 TGM5 TGM6 TH THAP1 TIAM1 TIFAB TIMD4 TIMELESS TINAGL1 TJP2 TLE1 TLR1 TLR5 TLR7 TM4SF1 TMCO2 TMCO5A TMED7 TMEM121B TMEM128 TMEM163 TMEM175 TMEM178A TMEM200C TMEM205 TMEM213 TMEM260 TMEM31 TMEM35A TMEM37 TMEM45B TMEM47 TMEM71 TMEM74 TMIE TMPRSS11A TMPRSS11B TMPRSS13 TMPRSS3 TMSB15A TMSB15B TNFAIP6 TNFRSF25 TNFSF4 TNFSF8 TNK1 TNNI3K TNNT3 TNPO2 TNS3 TPBGL TPD52 TPH2 TPRG1 TPRKB TPSG1 TPTE TRAF2 TRAPPC3L TREH TREX2 TRIL TRIM14 TRIM15 TRIM17 TRIM29 TRIM42 TRIM58 TRIM65 TRIM77 TRIM9 TRO TRPA1 TRPM3 TRPM8 TRPV5 TSBP1 TSFM TSHZ2 TSNARE1 TSPAN14 TSPYL5 TTBK1 TTC39B TTC6 TTR TUBB6 TYK2 TYRP1 UAP1L1 UBALD1 UBQLN3 UBR1 UGT2B10 UGT2B11 UGT2B7 UHMK1 UHRF1 UNC13C UNC5CL UPB1 UPK1A UROC1 USP46 USP50 USP51 UVRAG VAMP5 VASH1 VASH2 VASN VAX1 VAX2 VCAM1 VEGFD VENTX VGLL1 VPS16 VPS37B VPS72 VSIG1 VSTM2L VTCN1 VWA3A VWC2L VWDE VWF WAS WASF3 WBP2NL WBP4 WDFY3 WDR13 WDR45B WDR49 WDR72 WFDC8 WFIKKN2 WIZ WNT3A WNT7A WSB1 WWC3 XPO7 XPR1 XXYLT1 YWHAQ ZBTB12 ZBTB16 ZBTB38 ZBTB8B ZC3H14 ZC3HC1 ZCCHC18 ZDHHC1 ZDHHC11 ZDHHC17 ZDHHC22 ZEB2 ZFP28 ZFP30 ZFP37 ZIC5 ZNF134 ZNF185 ZNF205 ZNF217 ZNF254 ZNF256 ZNF264 ZNF273 ZNF274 ZNF285 ZNF318 ZNF365 ZNF43 ZNF431 ZNF439 ZNF483 ZNF486 ZNF519 ZNF529 ZNF536 ZNF543 ZNF577 ZNF606 ZNF610 ZNF611 ZNF627 ZNF628 ZNF665 ZNF682 ZNF701 ZNF714 ZNF718 ZNF773 ZNF790 ZNF804A ZNF813 ZNF83 ZNF879 ZNF91 ZP2 ZPBP ZSCAN1 ZXDA

Column: pcbi.1009224.s006.xlsx-COAD-Unnamed_8
Caption: Selected samples and features.(XLSX)  Click here for additional data file
Genes (1439): AARS2 ABCA10 ABCA4 ABCA5 ABCA6 ABCA7 ABCA8 ABCA9 ABCC10 ABCC2 ABCD3 ABHD12 ABHD17A ABLIM1 ABRAXAS2 ACADM ACADSB ACP6 ACR ACSL1 ACSL5 ACTC1 ACTR1A ACTR5 ADA ADAM12 ADAM30 ADAM8 ADAMTS12 ADAMTSL5 ADD3 ADGRA1 ADGRL2 ADGRL4 ADIG ADM2 ADORA3 ADRA2A ADRB1 AFAP1L2 AGL AGXT2 AHCYL1 AK4 AK5 AKNAD1 ALDH18A1 ALG12 ALG14 ALG6 ALX3 AMACR AMIGO1 AMPD1 AMPD2 AMY1A AMY1B AMY1C AMY2A AMY2B AMZ2 ANGPTL3 ANK1 ANKRD13C ANKRD2 ANKRD28 ANKRD34A ANKRD35 ANKRD37 ANKRD63 ANXA2R AP3M2 AP4B1 APBA2 APC APC2 APOBEC2 APOH AQR ARB2A ARHGAP11A ARHGAP11B ARHGAP19 ARHGAP29 ARHGAP40 ARHGAP45 ARHGEF10 ARID1A ARL3 ARL8B ARMH3 ARMS2 ARPC4 ARRDC3 ARSA ARSG ARSK AS3MT ASB17 ATAD1 ATE1 ATG4C ATG7 ATP10A ATP1A1 ATP2B2 ATP5F1D ATP5MK ATP5PB ATP8B3 ATRNL1 ATXN7L2 AVEN AVPI1 AXIN2 B2M BAG3 BAHD1 BARHL2 BBIP1 BCAR3 BCAS2 BCCIP BCL10 BCL2L1 BCL2L15 BCL7C BCL9 BHLHE40 BICRAL BLNK BLOC1S2 BMF BNIP3 BOLA1 BORCS7 BPTF BRD1 BRDT BRIX1 BRK1 BRPF1 BTBD16 BTBD8 BTD BTG3 BTRC BUB1B BUB3 BYSL C10orf120 C10orf62 C10orf88 C10orf90 C10orf95 C15orf62 C17orf58 C19orf25 C1QTNF3 C1orf141 C1orf146 C1orf162 C1orf52 C1orf87 C21orf91 C5orf22 C5orf34 C6 C6orf132 C7 C8A C8B C9 CACHD1 CACNA1C CACNG1 CACNG4 CACNG5 CACUL1 CALHM1 CALHM2 CALHM3 CALY CAMK1 CAMK4 CAND2 CAPN11 CAPN3 CAPN7 CAPSL CAPZA1 CARD6 CASP3 CASP7 CASQ2 CAST CATSPER2 CAV3 CBARP CC2D2B CCDC102B CCDC110 CCDC112 CCDC152 CCDC172 CCDC174 CCDC18 CCDC32 CCDC9B CCL28 CCN1 CCN5 CCND2 CCND3 CCNDBP1 CCNJ CD101 CD160 CD2 CD52 CD53 CD58 CDAN1 CDC14A CDC5L CDC7 CDH19 CDH6 CDH7 CDH9 CDIN1 CDKN2A CDKN2AIP CDKN2B CELSR2 CEP112 CEP55 CEP85 CEPT1 CFAP119 CFAP276 CFAP96 CHAC1 CHCHD4 CHD1 CHD1L CHD6 CHI3L2 CHIA CHKB CHL1 CHODL CHP1 CHRFAM7A CHRM5 CHRNA7 CHST14 CHST15 CHUK CIDEC CIMAP1B CIMAP3 CIRBP CKMT1A CKMT1B CLCA1 CLCA2 CLCA4 CLCC1 CLDN22 CLDN24 CLN8 CLRN3 CNN3 CNNM1 CNNM2 CNPY3 CNTN4 CNTN6 COL11A1 COL17A1 COL24A1 COLQ COX15 COX4I2 CPLANE1 CPN1 CPNE9 CPT1B CPXM2 CRBN CRELD1 CRELD2 CRIP3 CRNKL1 CRTAC1 CRYBG2 CRYZ CSDE1 CSF1 CSMD1 CSTF2T CTBP2 CTBS CTF1 CTH CTTNBP2NL CUEDC2 CUL7 CUL9 CUTC CUZD1 CWF19L1 CXADR CYB561D1 CYFIP1 CYP17A1 CYP2C18 CYP2C19 CYP2C8 CYP2C9 CYP2E1 CYP2J2 DAB1 DAB2 DAZAP1 DAZL DBT DCLRE1A DCLRE1B DCP1B DCP2 DCTD DDAH1 DDX20 DEFB115 DEFB116 DEFB118 DEFB119 DEFB121 DEFB123 DEFB124 DENND10 DENND2C DENND2D DENND6B DEPDC1 DHDDS DHX32 DHX35 DIPK1A DIRAS3 DISP2 DKK4 DLGAP1 DLGAP2 DLK2 DLL4 DMBT1 DNAH9 DNAI3 DNAI4 DNAJB4 DNAJC17 DNAJC21 DNAJC6 DNASE2B DNMBP DNPH1 DNTT DNTTIP2 DOCK1 DOCK7 DPCD DPH3 DPH5 DPH6 DPY19L3 DPYD DPYSL4 DR1 DRAM2 DRC5 DROSHA DSEL DUSP15 DUSP5 DYNLT5 DYRK4 EAF1 EBF3 ECHS1 EDEM1 EEF1AKMT2 EEIG2 EFCAB7 EFHB EFNA2 EFNA5 EGFLAM EHD4 EIF2AK4 EIF3A ELAC1 ELAPOR1 ELL2 ELL3 ELOVL3 EMB EMC3 EMC4 EMC7 EMILIN3 EMX2 ENO4 ENPP6 ENTPD1 ENTPD7 ENTREP2 EPB41L4A EPB42 EPHX4 EPS8L3 ERAP1 ERAP2 ERBB2 ERICH1 ERLIN1 EVI5 EXD1 EXOSC1 EXTL2 F3 FAM174A FAM174C FAM194C FAM204A FAM20A FAM24A FAM24B FAM53B FAM81B FAN1 FANCD2 FANCD2OS FANK1 FBLN2 FBRS FBXL15 FBXL17 FBXL19 FBXO25 FBXO4 FBXW4 FCGR1A FEM1C FERRY3 FFAR4 FGD5 FGF10 FGF23 FGF6 FGF8 FGFR2 FGGY FHIP2A FHIT FITM2 FKBP4 FLRT3 FMN1 FMO5 FNBP1L FNDC7 FOXC1 FOXD3 FOXI2 FOXM1 FOXP4 FOXS1 FPGT FRA10AC1 FRAT1 FRAT2 FRG2B FRRS1 FRS3 FSIP1 FUBP1 FUOM FYB1 FYB2 GABRA5 GABRB3 GABRG3 GADD45A GALNT15 GAMT GANC GBF1 GBP1 GBP2 GBP3 GBP4 GBP5 GBP6 GBP7 GCHFR GCLM GDAP1L1 GDAP2 GDNF GFI1 GFRA1 GHR GHRL GIN1 GINS1 GIPC2 GJA5 GJA8 GJD2 GLMN GLRX GLRX3 GMDS GNAI3 GNAT2 GNG12 GNG5 GNMT GOLGA6L1 GOLGA6L2 GOLGA6L6 GOLGA6L7 GOLGA7B GOLGA8A GOLGA8B GOLGA8F GOLGA8G GOLGA8H GOLGA8J GOLGA8K GOLGA8M GOLGA8N GOLGA8O GOLGA8Q GOLGA8R GOLGA8S GOLGA8T GOLPH3 GOT1 GPAM GPATCH3 GPHRA GPHRB GPN2 GPR150 GPR176 GPR26 GPR61 GPR88 GPSM2 GPX4 GRB7 GREM1 GRIP2 GRK5 GRM7 GSTM1 GSTM2 GSTM3 GSTM4 GSTM5 GSTO1 GSTO2 GTF2B GTPBP2 GUCA1A GUCA1B H2AC19 H2AC20 H2AC21 H2BC18 H2BC21 H3C13 H3C14 H3C15 H4C14 H4C15 HABP2 HACL1 HAO2 HAUS2 HCN1 HDAC10 HDAC11 HELLS HELT HELZ HENMT1 HERC2 HFM1 HIF1AN HIPK1 HJV HM13 HMGCS1 HMGCS2 HMGN2 HMX2 HMX3 HNF4A HOGA1 HOOK1 HPS1 HPS6 HPSE2 HRH1 HS2ST1 HSD3B1 HSD3B2 HSD3B7 HSP90AB1 HSPA12A HSPA13 HTRA1 HYPK ID1 IFI44 IFI44L IGF2 IGSF3 IKBKB IKZF3 IKZF5 IL12RB2 IL17RC IL17RE IL17REL IL23R IL5RA IL7R INA ING2 INKA2 INO80 INPP5A INPP5F INS INSL5 INSM1 INSYN2A IQSEC1 IRAK2 IRF2 ITFG2 ITGA10 ITGB3BP ITPKA ITPR1 ITPRIP IVD JAGN1 JAK1 JAKMIP3 JMJD7 JPH2 JUN KANK4 KAT2B KAT6A KATNBL1 KAZALD1 KBTBD11 KCNA10 KCNA2 KCNA3 KCNC4 KCND3 KCNH8 KCNIP2 KCNJ16 KCNJ2 KCNK18 KCNN2 KIAA0825 KLC4 KLF13 KLF16 KLF5 KLHDC3 KLHDC7B KLLN KNDC1 KNL1 KNSTRN KPNA2 KYAT3 L1TD1 LAMTOR5 LBX1 LCMT2 LCOR LDB1 LEPR LEPROT LETM2 LGI1 LHFPL4 LHPP LHX8 LIFR LIN28A LIPI LIX1 LIX1L LMBRD2 LMCD1 LMF2 LMO4 LNPEP LOXL4 LPAR3 LPCAT4 LPIN3 LRFN2 LRIF1 LRIG2 LRP2BP LRRC27 LRRC39 LRRC40 LRRC53 LRRC57 LRRC7 LRRC73 LRRC8B LRRC8C LRRC8D LRRIQ3 LRRN1 LSM3 LTK LZTS2 MAB21L3 MACIR MAD2L1BP MAFB MAGEL2 MAGI3 MAN1A2 MAP1A MAP2K4 MAP2K6 MAPDA MAPK11 MAPK12 MAPK8IP2 MAPKBP1 MARVELD1 MBD3 MCC MCMBP MCOLN2 MCOLN3 MCTP1 MDFI MEA1 MED20 MEIS2 METTL6 MEX3D MFAP1 MGA MGMT MIDN MIEN1 MIER1 MIGA1 MIOX MKI67 MKRN2 MKRN3 MLC1 MMP21 MMS19 MORN4 MOV10 MOV10L1 MROH2B MRPL14 MRPL2 MRPL43 MRPS10 MRPS18A MRPS25 MRPS30 MSH4 MSR1 MTAP MTF2 MTG1 MTMR10 MTMR12 MTMR14 MXI1 MYBPHL MYC MYLK2 MYOF MYOM2 MYSM1 NAA20 NADK2 NANOS1 NBPF10 NBPF11 NBPF12 NBPF14 NBPF15 NBPF4 NBPF6 NBPF8 NBPF9 NCAM2 NCAPH2 NCR2 NDN NDUFAF1 NDUFB8 NDUFS7 NEGR1 NEXN NFIA NFKB2 NFKBIE NFYA NGF NHLH2 NHLRC2 NINL NIPA1 NIPA2 NIPBL NNT NOC3L NOL11 NOLC1 NOP10 NOTCH2 NPAP1 NPM3 NPR3 NPS NR0B2 NR2C2 NR2F1 NRAP NRAS NREP NRIP1 NRIP2 NSD3 NSMCE3 NSMCE4A NT5C2 NTNG1 NUDC NUDT12 NUDT17 NUP155 NUP210 NUSAP1 NUTM1 OARD1 OAT OCA2 ODF2L OGA OGG1 OIP5 OLFM3 OLFML3 OMA1 ONECUT3 OPALIN OR4F21 OR4M2 OR4N4 ORAI3 OSER1 OSMR OTUD7A OVGP1 OXCT1 OXNAD1 OXTR PAIP1 PAK6 PALMD PAM PANX2 PAOX PAPSS2 PARP11 PARP8 PATJ PATL2 PAX2 PCGF6 PCSK1 PCSK4 PDCD11 PDCD4 PDE4B PDE4DIP PDE6C PDIA3 PDLIM1 PDLIM3 PDRG1 PDZD2 PDZD7 PDZD8 PDZK1 PEX11B PEX39 PEX6 PGAM1 PGAP3 PGBD4 PGC PGGT1B PGM1 PHGDH PHGR1 PHKG2 PHTF1 PI4K2A PIAS3 PIGK PIGV PIK3AP1 PIM3 PITPNC1 PITX3 PKD2L1 PKIG PKN2 PLA2G4B PLA2G4D PLA2G4E PLA2G4F PLAT PLCB2 PLCE1 PLCG1 PLCL2 PLCXD3 PLEKHA1 PLEKHS1 PLK5 PLPP3 PLPP4 PLPPR4 PLPPR5 PLXNB2 PNLIP PNLIPRP1 PNLIPRP3 POLB POLH POLL POLR1C POLR2E POLR3C POLR3GL POTEB POTED POU5F1B POU5F2 PP2D1 PPARG PPIAL4A PPIAL4C PPIAL4D PPIAL4G PPIP5K1 PPIP5K2 PPM1J PPP1R14D PPP1R16B PPP2R2D PPP2R5D PPP6R2 PPRC1 PRAP1 PRDX3 PRICKLE4 PRKAA1 PRKAA2 PRKAB2 PRKACB PRKAR1A PRKCA PRKN PRLHR PRLR PRMT6 PRMT8 PROK1 PRPF38B PRPH2 PRR14 PRRT3 PSD PSMA5 PSMD12 PSRC1 PSTK PTBP2 PTCRA PTEN PTGER3 PTGER4 PTGFR PTGFRN PTK7 PTPN22 PTPRE PWWP2B PYROXD2 R3HCC1L R3HDML RAB11FIP2 RAB5A RABGGTB RABL2B RAD1 RAD18 RAD51 RAD51AP1 RAF1 RAI14 RALGAPA2 RALGAPB RANBP3L RAP1A RASGRP1 RAVER2 RBFOX1 RBM11 RBM15 RBM20 RBM8A RBMXL1 RBP4 REEP5 REEP6 REG4 REM1 REXO1 RFESD RFTN1 RGMB RGS10 RGS9 RHNO1 RHOBTB3 RHOC RHOV RICTOR RIMOC1 RIN2 RIOK2 RMDN3 RNF115 RNF40 RNLS RNPC3 ROR1 RPAP1 RPAP2 RPE65 RPF1 RPL32 RPL37 RPL5 RPL7L1 RPS15 RPS6KA1 RPUSD2 RPUSD3 RRP12 RRP36 RSBN1 RSPH9 RTCA RTF1 RUMY2 RUMY3 RUMY4 RWDD3 RWDD4 RXFP3 RYR3 S1PR1 SACK1D SAMD13 SAMSN1 SASS6 SATB1 SBF1 SBNO2 SCD SCG5 SCO2 SEC13 SEC22B SEC23IP SEC31B SELENOP SEMA4G SERBP1 SERF2 SERINC3 SERINC4 SETD1A SETD5 SETMAR SFN SFR1 SFRP5 SFXN2 SFXN3 SFXN4 SGIP1 SGO1 SH3BGRL3 SH3BP5 SH3GLB1 SH3PXD2A SHANK3 SHISA6 SHOC2 SHTN1 SIKE1 SKIC3 SKP2 SLC12A6 SLC16A1 SLC16A4 SLC16A6 SLC18A2 SLC1A3 SLC20A2 SLC22A15 SLC22A7 SLC24A3 SLC25A24 SLC25A28 SLC25A4 SLC25A46 SLC29A1 SLC30A7 SLC32A1 SLC35A3 SLC35B2 SLC35D1 SLC35G1 SLC44A3 SLC44A5 SLC45A2 SLC68A1 SLC6A1 SLC6A11 SLC6A17 SLC6A6 SLC71A1 SLC9A1 SLCO4C1 SLCO6A1 SLF1 SLF2 SLIT1 SLK SMAD3 SMAD4 SMC3 SMNDC1 SNAP23 SNRPN SNURF SNX25 SNX7 SORBS1 SORCS1 SORCS3 SORT1 SOX9 SPAG17 SPATA1 SPATA9 SPATS1 SPEF2 SPINT1 SPMIP5 SPRED1 SPRN SPTBN5 SRCAP SRF SRGAP2B SRGAP3 SRP14 SRP19 SRSF11 SSUH2 SSX2IP ST6GALNAC3 ST6GALNAC5 ST7L ST8SIA4 STARD4 STARD9 STK11 STK32C STN1 STOX2 STRC STRIP1 STX1B STXBP3 SUB1 SUFU SUMF1 SV2A SYCE1 SYCE3 SYCP1 SYDE2 SYN2 SYPL2 SYT6 TACC2 TACSTD2 TADA3 TAF13 TAF5 TAF8 TAFA3 TAFA5 TAMM41 TARS1 TATDN2 TBC1D12 TBC1D5 TBCC TBX15 TCERG1L TCF3 TCF7L2 TCTN3 TDRD1 TDRP TEAD4 TECTB TENM3 TENT5B TENT5C TERB2 TEX36 TFEB TGFBR3 TGIF1 TGM5 TGM7 TH THBS1 THUMPD3 TIAL1 TIGAR TIMP4 TJAP1 TJP1 TLCD4 TLL2 TLX1 TM2D1 TM9SF3 TMCO5A TMED5 TMEM151B TMEM167B TMEM232 TMEM267 TMEM40 TMEM43 TMEM62 TMEM63B TMEM87A TMPRSS15 TMX3 TNNI3K TOMM6 TOP1 TOX2 TP53BP1 TPTE TPX2 TRABD TRAPPC11 TREM1 TREM2 TREML1 TREML2 TREML4 TRERF1 TRIM33 TRIM36 TRIM45 TRIM69 TRIM8 TRMT13 TRNP1 TRNT1 TRPM1 TRUB1 TSEN2 TSHB TSLIG3B TSLP TSPAN2 TSPAN9 TSPO2 TSSK1B TTBK1 TTBK2 TTC23L TTC33 TTF2 TTLL3 TTLL7 TTLL8 TTLL9 TTPAL TUBGCP2 TUBGCP4 TUBGCP5 TUBGCP6 TULP3 TUSC3 TXNIP TYMP TYRO3 TYW3 UBE2U UBE3A UBL4B UBR1 UBR2 UBTD1 UBXN11 UFSP2 UGT3A1 UGT3A2 UQCR11 UROS USP1 USP24 USP25 USP33 USP49 UTF1 VANGL1 VAV3 VAX1 VCAM1 VDAC3 VEGFA VENTX VGLL4 VHL VPS18 VPS39 VTCN1 VTI1A VWA2 WARS2 WBP1L WDR11 WDR3 WDR36 WDR47 WDR70 WDR76 WDR77 WDTC1 WIPI1 WLS WNT2B WNT7A WNT8B WWC2 XKR7 XPC XPNPEP1 XPO5 YIPF3 YTHDC2 ZBED4 ZBTB35 ZDHHC16 ZDHHC18 ZDHHC6 ZFR ZFYVE19 ZFYVE27 ZHX3 ZNF106 ZNF18 ZNF318 ZNF326 ZNF507 ZNF511 ZNF518A ZNF596 ZNF629 ZNF644 ZNF683 ZNF689 ZNF697 ZNF770 ZNHIT6 ZRANB1 ZRANB2 ZSCAN29 ZZZ3
